Paper: PMC13605908
Source: Rummagene, which extracts columns of genes from supplementary tables. Genes are given as human symbols even where the study used another organism, and not in the table's order.

Column: v1.xml-Table_1-Enzyme
Genes (8): PDK4, PGK1, HKDC1, HK2, ALDOB, PKM, LDHA, ENO1
